Gene lists read by software from the paper's tables and supplementary files (Rummagene). Names were converted to human gene symbols, whatever the organism studied; row order is not kept.

Genes (20): AURKA, CCL2, CCL5, CCNB1, CCNB2, CCR7, CDC20, CDK1, CXCL1, CXCL8, DLGAP5, IRF1, IRF7, MKI67, MMP9, MX1, PCLAF, PTPRC, STAT1, TPX2
Column: BMRI2022-1177299.nxml--Name
Caption: 8(b)). In this network, the top 20 hub genes were extracted and shown in **Table 2**  The top 20 hub genes in the protein-protein interaction network of 234 overlapped DEGsCXCL8STAT1PTPRCMMP9CCL2CCL5MKI67CCNB1CCR7CDC20CDK1KIAA0101CXCL1MX1IRF1IRF7TPX2DLGAP5AURKACCNB2

Paper: PMC9110199
